Source: Rummagene, which extracts columns of genes from supplementary tables. Genes are given as human symbols even where the study used another organism, and not in the table's order.

Genes (1132): GPD2, CKMT1A, RSAD1, MICU3, NDUFC2, MRPL17, CLPB, LDHB, ATAD3A, CRLS1, MTERF1, MTFMT, COX4I2, SLC25A34, STAR, TFB2M, ALAS2, PRELID3B, SAMM50, ECI2, MCU, TRMT61B, HSDL2, BIK, AMT, L2HGDH, ECHDC2, NUDT5, RDH14, COX7A1, LARS2, NOA1, HMGCL, OGDH, GTPBP6, HIGD1A, NDUFAF4, PMPCB, MRPL32, NUDT2, DHRS2, ATPSCKMT, PRELID2, TOMM20, MFN2, NUDT8, PTGES2, EXOG, NDUFAF8, ATP5MJ, DMGDH, TUFM, ATP23, NDUFB5, UQCR11, PCK2, UQCRQ, MTCH2, SUGCT, PINK1, SLIRP, TSFM, SLC25A4, CYP24A1, HTD2, KGD4, SLC25A38, VPS13D, NDUFA12, PDK3, TMEM126A, ETHE1, MMUT, BID, EARS2, PARS2, MGARP, COX7A2, HMGCS2, CPT1B, MRPL2, MRPS12, CARS2, PRELID1, BOK, ATP5IF1, GRPEL2, NLN, ATP5F1C, DMAC2L, CRYZ, MRPS30, ARL2, COX19, ETFDH, MTFR2, TDRKH, SERAC1, CROT, MRPL35, NDUFA1, NT5M, PANK2, ASPNAT, HIGD2A, PIGBOS1, MIMS2, COA7, ATP5F1D, DCAKD, MCEE, PHB2, MPV17, MRPL57, SLC30A9, METAP1D, POLB, GFM2, OXSM, NFU1, COA5, CASP8, POLG, MCCC1, TACO1, ADHFE1, NDUFS7, COA1, MRPS7, NDUFA6, SOD1, CHDH, ECHDC3, PRELID3A, PTPMT1, PDF, APOOL, ATP5PB, IMMP2L, FTH1, ACADSB, MRPS23, GFER, BNIP3, MRPS16, PRDX4, SMDT1, MTERF3, HARS2, PISD, CHCHD2, TST, CYP11A1, GDAP1, MUL1, HTRA2, SDHD, UQCC2, CHCHD5, SLC25A11, ACSM5, MMAA, KYAT3, ANTKMT, SLC25A12, CMPK2, APOO, AGXT2, EXD2, MRPL27, PNPO, UQCC3, DARS2, SDHAF2, NDUFS1, UCP2, SLC25A46, CBR3, SLC25A47, SPRYD4, AK2, MRPS11, BLOC1S1, GTPBP3, CASP3, SDHB, SLC25A28, ALDH2, LYRM7, ACSF3, NDUFA11, AIFM1, FECH, ACLY, BCL2L2, DLD, C8orf82, UQCC1, COX10, ALDH18A1, NIPSNAP3B, ALDH1L1, PITRM1, NAGS, MRPL28, MTX1, SEPTIN4, NDUFA7, PNKD, HIBCH, BOLA3, AIFM3, OGDHL, DNAJC15, RECQL4, NDUFA5, HADH, NTHL1, HEBP1, PMAIP1, ACOT9, SLC25A42, DIABLO, IARS2, ABHD10, DUS2, LYRM2, METTL17, SLC25A53, MALSU1, FAHD1, THEM5, TK2, NRDC, SLC25A21, ABCB10, MPV17L2, HADHA, ABAT, NME6, MIMS1, MRPL3, BCL2L11, DHODH, METTL15, MRPS10, SPHKAP, COX7B, PYURF, BOLA1, ATP5F1B, COQ5, AGXT, MRPS17, BCL2L13, NIPSNAP3A, SLC25A10, TMEM186, IDI1, SUPV3L1, MGME1, OXA1L, NAXE, MOCS1, SPATA20, ETFRF1, NNT, CBR4, PDHA1, MRPS15, CLPP, TOMM6, IBA57, HPDL, GPX4, GCAT, ABCD1, MRPL33, ATP5PO, TMEM126B, OPA1, DUT, NEU4, GUF1, MRPS24, HSD17B10, SLC25A43, ARMCX6, GPAT2, MCUR1, MT-ATP8, AKR7A2, ACOD1, ACSL1, RCC1L, HAGH, MRS2, ACO2, LETMD1, SLC25A45, UQCRB, MRPL19, METTL8, SPIRE1, MPC1L, SFXN5, DMPK, SFXN3, GLRX5, PDE2A, PC, TSTD1, CYP11B2, OXCT1, LYPLA1, MRPL49, SUCLG2, FAM162A, FDPS, ECHS1, MYO19, TRMT5, ADCK5, MRPL14, PTCD1, ALDH5A1, NDUFA10, SLC25A22, PLD6, MRPL46, ACACA, ATP5MC3, NIPSNAP2, DHTKD1, AKAP10, FDXR, PUS1, MRPS22, TIMM10B, PDP2, LONP1, SDHC, TIMMDC1, ACACB, SMIM20, SARS2, PRODH2, CAT, MRPS14, VWA8, AFG1L, DLAT, TRMT1, ETFA, MRPS6, MRPL16, LIPT1, NDUFB6, PPA2, USP30, CLPX, ABCD3, NDUFAB1, MTRF1L, SUCLA2, MGST3, MTCH1, MRPS27, TRIT1, C5orf63, THEM4, UCP1, MRPL34, COX5B, CASP9, MRPL53, GHITM, SURF1, FAM185A, AARS2, MECR, MTERF2, MTERF4, CSKMT, NDUFV1, ACP6, ARF5, GPT2, DLST, GPX1, OGG1, TOMM20L, COXFA4, CHCHD10, COA8, RPUSD4, MMADHC, YBEY, HSCB, IDH3B, ELAC2, MCL1, ACAA1, IFI27, ARMC10, DELE1, ALDH1L2, MPV17L, ATP5MF, MACROD1, ATAD1, DBI, LACTB2, NDUFB9, MTARC1, CYP27B1, CMC1, MCUB, AHCYL1, TSPO, COXFA4L3, ATPAF1, HEMK1, MRPL47, COX6B1, POLRMT, PET117, GUK1, CKMT1B, DNM1L, RIDA, ENDOG, TIMM22, CCDC90B, TMLHE, HDHD3, COX7B2, NIT1, DNA2, MISO1, NDUFV2, CISD1, TIMM50, MRPL11, DGUOK, RDH13, SERHL2, FBXL4, MFF, NUDT13, SFXN1, PNPLA8, NSUN3, GSR, RMDN3, IDH3A, SIRT5, BCL2L10, DNLZ, BBC3, BCL2A1, SDHAF3, OSBPL1A, FIS1, HSD17B8, CMC4, ATP5ME, DHX30, MT-CYB, NDUFA2, SDHAF1, NLRX1, IDE, UQCRC1, FDX1, MRPL22, PCCB, MTX3, SSBP1, CPS1, MRPL10, COX11, SPHK2, IDH2, MTARC2, ALDH4A1, MRPL48, ACADM, SLC25A37, MIGA2, MRPL52, CA5B, DHRS7B, MRPS28, PEX11B, IDH3G, CLYBL, ARMCX2, ATP5PD, GLYAT, ATP5F1A, NDUFB2, NUDT9, METTL5, MTIF3, ETFBKMT, AK3, YARS2, NDUFS3, KMO, FASTKD5, MUTYH, COX6A1, VDAC3, MCCD1, TOMM22, RTL10, MRPL39, SCP2, BCL2, COMT, SLC25A36, PTGR3, PDHB, DNAJC4, ABCA9, PHYH, TIMM23, PGAM5, MRPL37, SLC25A26, ABCB6, PDE12, ME2, UCP3, COA6, RFK, DTYMK, MT-CO3, MRPL43, MTRFR, TXNRD2, MTIF2, SLC25A3, NMNAT3, SLC25A25, ATAD3B, ATP5PF, SDHAF4, SLC25A29, TFAM, COQ4, ISCA2, ETFB, TIMM17A, TIMM29, PNPT1, MSRA, MRPL18, CCDC51, HSPE1, MIGA1, SMIM8, TOMM34, UQCRFS1, WARS2, BNIP3L, LDHD, MRM3, MAOA, ALKBH7, APEX1, TOP1MT, MT-CO2, ATP5MF-PTCD1, CPOX, ALAS1, ALDH7A1, CYB5B, OTC, STYXL1, MTRES1, MRPS18A, SCO1, REXO2, SLC25A51, TMEM143, GTPBP10, TCAIM, DMAC1, NOCT, EHHADH, CHCHD7, COX17, YME1L1, COASY, MICOS13, NDUFB4, MRPL30, HIBADH, TRUB2, STOML2, BCO2, TIMM17B, TARS2, TIMM13, GLUD2, AGK, COQ10A, PDSS2, PDP1, PRODH, ALDH9A1, TMEM11, C15orf61, PLPBP, SNAP29, MICU1, ROMO1, GLRX2, LYRM4, AASS, AGPAT4, GLS, PYCR1, ATP5MG, MRPL4, AGPAT5, GLUD1, MRPS26, MRPL9, ACAD10, NDUFAF6, NADK2, ACADL, SHMT2, CDK5RAP1, MRPL40, MRPS21, CISD3, COX14, SDSL, TOMM7, LYPLAL1, MRPL15, GATM, FASTKD4, MIEF1, FASN, MT-ND2, TIMCC, SLC25A27, PPTC7, ARMCX3, OPA3, THG1L, HSD17B4, FUNDC2, TFB1M, MRPL13, DNAJA3, RTN4IP1, COX16, PET100, PRXL2A, AK4, HINT1, ACOT13, PREPL, BCKDHB, UQCRC2, COX8A, STARD7, ALDH1B1, MIX23, LIG3, DBT, PIF1, NIF3L1, MT-ND4, ANGEL2, MYG1, PXMP2, DHRS1, MTO1, SYNJ2BP, TMEM70, ACSM4, DNAJC11, GCDH, PRSS35, SPTLC2, AIFM2, COQ3, SLC25A39, COA4, NSUN4, UQCR10, ARMCX1, PTRH2, MRPL20, FHIT, COA3, PHB1, MRPS9, MTHFS, PCCA, PCBD2, TRNT1, ATP5MK, NIT2, SLC25A24, GRHPR, NDUFB7, TIMM21, NARS2, OSGEPL1, GLOD4, PDHA2, C1QBP, MRPL51, TEFM, SPG7, NT5DC2, PDK4, SUOX, SLC25A19, FXN, C6orf136, PRDX3, FASTK, CYCS, ALDH3A2, MTRF1, PMPCA, NDUFS2, COQ2, CMC2, HINT3, PRKACA, PDSS1, SETD9, ACAD11, SPR, ISCU, HCCS, OAT, FDX2, FMC1, VDAC1, TAMM41, SLC25A1, SLC25A41, SLC25A40, MT-ND3, PTRH1, UNG, NAXD, ACSS3, MRPS34, MSRB3, ACAT1, TMEM205, NDUFS4, TIMM44, NDUFA13, GRSF1, MTG1, STOM, TRIAP1, AFG3L2, PICK1, DCXR, TWNK, MT-ND6, NDUFS6, SPATA19, MRPL21, TRMU, MRPS33, GARS1, CPT2, TOMM40L, MRPL58, FAHD2A, MTFR1L, ACSS1, VARS2, SLC25A52, NDUFAF5, MPC2, SLC25A31, CYP11B1, FARS2, OCIAD1, ACAA2, COX6C, DNAJC19, ATP5F1E, OCIAD2, SQOR, QTRT1, TIMM10, FKBP10, COX6A2, HSPA9, COX6B2, ECSIT, RMND1, GATB, MT-ND4L, NDUFA8, MFN1, PRDX2, QDPR, NSUN2, LYRM1, RPUSD3, LIAS, GRPEL1, ADCK1, GPAM, MTFR1, TIMM8B, NDUFS5, PPIF, TOP3A, RBFA, MDH2, MLYCD, PTCD2, SLC25A5, OXR1, TIMM9, MRPL54, GADD45GIP1, GSTK1, COMTD1, GLS2, MRPS18C, ADCY10, SLC25A15, MCRIP2, AUH, SOD2, OXCT2, CRY1, SDR39U1, UQCRH, BCKDK, HINT2, LAP3, COX20, SLC25A23, ATP5MC1, ECI1, DHRS4, NDUFA9, ABCD2, NUDT6, LACTB, ACOT2, AKR1B10, ACSL6, COX4I1, ME3, SLC25A48, RARS2, NDUFB1, ALKBH1, SLC25A13, LDHAL6B, HSDL1, CEP89, ACSM2B, MGST1, RAB5IF, GATD3, MRPL41, RAB24, TMEM65, MCCC2, RMDN1, MTHFD2, FASTKD3, BDH1, ACAD9, NME4, MT-ND1, OXNAD1, LIPT2, NDUFAF7, COQ10B, CHCHD1, SLC25A18, TRMT10C, HADHB, LETM2, ABCB8, FOXRED1, YRDC, PDK1, LRPPRC, ECH1, MRM2, FH, CHCHD6, ACADS, PPM1K, PAM16, RPIA, TRAP1, PRDX5, CYP27A1, IMMT, SFXN4, GOLPH3, HTATIP2, NUBPL, SIRT4, BCL2L1, MT-ND5, XPNPEP3, DECR1, SLC25A20, PYCR2, GLDC, CHCHD4, MTHFD1L, AKAP1, SLC25A16, COQ7, ACOT11, ACSM1, SLC25A14, GATC, COQ9, OXLD1, D2HGDH, IVD, NDUFB3, TMEM14C, NFS1, NBR1, RHOT1, RNASEH1, EFHD1, PARL, GSTZ1, HDHD5, PTCD3, CS, MRPL55, HOGA1, COX8C, METTL4, NUDT19, PRORP, DMAC2, MRPL44, VDAC2, HAO2, MICOS10, PDPR, ATPAF2, ISCA1, SIRT3, PUSL1, GFM1, MRPL45, MT-CO1, NDUFB8, MTFP1, MSRB2, MARS2, MCAT, TOMM40, MTG2, BAX, POLDIP2, PARK7, FTMT, CHCHD3, MRPL23, MT-ATP6, TXN2, GLYCTK, FKBP8, ISOC2, MPST, MRPL36, BCS1L, MRPS5, NME3, MRM1, ARG2, MAVS, ACSF2, MRPL24, NDUFB10, ABHD11, BCKDHA, PRKN, MRPS35, MRPL1, TOMM70, CYB5R3, COX7C, MRPS18B, MARCHF5, SLC25A44, PRIMPOL, LYRM9, ACAD8, ACSM3, C2orf69, COX7A2L, CCDC127, MRRF, NDUFAF3, BAK1, NDUFAF2, BCAT2, SLC25A35, OMA1, POLQ, NDUFAF1, BPHL, MRPL42, CRAT, MTX2, CKMT2, MRPL50, MRPS2, MTPAP, SCO2, MPC1, FLAD1, ADCK2, QRSL1, DAP3, AGMAT, EPHX2, MRPL38, NIPSNAP1, DNAJC28, SND1, SLC8B1, ACOT7, PGS1, RHOT2, DDX28, LETM1, NGRN, PRDX6, COX5A, HSPD1, PXMP4, ATP5MC2, SLC25A33, NDUFA3, MAOB, PDHX, MRPL12, SARDH, FUNDC1, THNSL1, POLG2, ACCS, NDUFB11, CA5A, PAICS, SFXN2, SLC25A32, ALDH6A1, AMACR, STX17, MRPS25, FASTKD1, NDUFV3, CHPT1, MICU2, SELENOO, COQ8A, TIMM8A, GOT2, AADAT, COQ8B, AURKAIP1, DGLUCY, FPGS, ECHDC1, MIPEP, TOMM5, IMMP1L, CPT1C, SLC25A30, ACSM2A, COX18, ACADVL, KARS1, CPT1A, MRPS31, SLC25A6, NDUFC1, MAIP1, TRMT2B, PDK2, NDUFS8, TXNRD1, MMAB, BAD, COQ6, SUCLG1, MTHFD2L, PPOX, FABP1, DNAJC30, TTC19, PLSCR3, COX15, TMEM177, ABCB7, UQCC4, FASTKD2, PABPC5, NT5DC3, SDHA, PLGRKT, GCSH, ERAL1, MIEF2
Column: 41598_2025_7982_MOESM1_ESM.xlsx-Table_1-CYC1

Genes (258): YME1L1, CHCHD2, MTFR2, SPR, ATP5MC3, MIEF1, CYP27A1, AK4, HADHA, BCL2L1, MFF, ERAL1, WARS2, MRPL9, TACO1, COQ10A, IARS2, SQOR, TOMM40, ABCD1, PHB1, POLDIP2, GARS1, BCL2L13, SOD1, MRPL30, DNAJC11, TIMCC, PAICS, STOML2, RAB5IF, NDUFAB1, MTX1, KARS1, HSPD1, CPS1, AKR1B10, ACO2, LARS2, DLST, MDH2, NDUFA10, SLIRP, FH, IVD, TMEM11, DNM1L, RCC1L, PDHA1, TFAM, MRPS12, NSUN2, MRPS2, NDUFA8, CKMT1A, GHITM, FASTKD4, MRPS27, PMAIP1, GOT2, MRPS22, ECHDC2, MRPS11, NME4, HCCS, LDHD, EHHADH, MYO19, CHCHD3, GFM1, DLD, NOCT, MRM3, ATP5MK, MTFP1, GSR, SSBP1, ATP5F1D, LETM1, HTATIP2, MRPL37, PPTC7, TMEM143, ACSM5, MAOB, HARS2, MRPL52, COX6B1, ATP5MJ, NDUFA12, MRPL13, APOO, YARS2, MMADHC, TIMM8A, BIK, TXNRD1, MRM1, NDUFA6, DTYMK, HSPE1, MRPL28, FLAD1, MRPL15, NDUFS2, SEPTIN4, SFXN1, SLC25A43, COA6, SLC25A3, PPM1K, PLPBP, NLRX1, MRPS5, AK2, TRIAP1, SUOX, SOD2, COX6B2, TIMM23, AGPAT5, MAIP1, DUT, FDPS, MRPL44, GSTZ1, ETHE1, TOMM22, TIMM10, MRPL51, OPA3, YBEY, MRPL16, ACOT7, MRPS34, ABCD2, GLS2, MGME1, PDF, VDAC1, MRPL10, COX8A, GLOD4, UQCC4, CHPT1, ALDH2, ACSS1, FABP1, HEMK1, C1QBP, ATP5MC2, POLB, NIF3L1, DNAJC15, MGST3, TIMM17A, MRPL17, DMAC2, MRPL3, VDAC3, MICOS10, UQCRC1, MRPL22, NDUFB4, METTL5, DECR1, GRPEL1, COX5A, COX5B, PRELID1, AGMAT, CHCHD4, NLN, HSPA9, VPS13D, ISCU, MICU3, COQ3, MIX23, ETFB, CCDC51, SLC25A22, SLC25A15, CCDC90B, THG1L, SLC25A42, CYCS, NUDT19, MTCH2, PET100, NDUFAF4, ATP5F1B, IDH3B, MRPL47, VDAC2, MRPL11, TIMM22, CAT, ETFA, MCAT, AURKAIP1, PRSS35, MTERF3, TWNK, IMMT, PRDX6, HSDL1, MRPL12, UQCC3, SLC25A34, MTIF2, LDHB, OGDH, CYP24A1, PDSS1, MUL1, BAK1, SNAP29, DNAJC28, PHB2, SLC25A1, MRPS35, UQCRB, CA5B, PPIF, LETM2, COA8, CISD1, MRPS10, ACAD8, MTHFD1L, CASP9, PXMP4, METAP1D, COX10, GLRX5, DARS2, MSRB2, MTHFD2, MRPS9, NRDC, UNG, XPNPEP3, TIMM9, MALSU1, NDUFB3, ABAT, BOLA3, FMC1, MRPS16, COASY, ADHFE1, ATP5MC1, MTX2, ANTKMT, SAMM50, TIMM10B, BCL2L10
Column: 41598_2025_7982_MOESM2_ESM.xlsx-Table_2-LAP3

Genes (157): FCGBP, TNFRSF17, SFTPC, CCNA2, CEP55, BUB1, CDC45, CDK1, ITGA8, TLR2, UBE2C, PIGR, TK1, ITPKA, SUSD2, SCGB3A2, PLEKHH2, HJURP, RPL39L, KIF20A, GINS1, ANLN, BMP3, ANKRD44, CENPW, ZP3, KCNJ15, CDCA5, RAD51, CYP4B1, SFTPB, AQP4, C16orf89, JAML, ASF1B, SFTPD, CCNE1, SAPCD2, CHIT1, HLF, DEFB1, CDT1, PRR11, CIITA, BIRC5, KIF2C, KIF18B, SPC24, NCAPH, PGC, PTPRC, C4BPA, ATP13A4, DMBT1, CYP2B6, LRRK2, IKZF1, ZWINT, TROAP, FDCSP, KIF4A, PKMYT1, MAD2L1, UBE2T, NUF2, HROB, CD1A, IL33, C7, MFAP4, PFN2, FCER1A, CCNB2, SYNE1, INMT, POC1A, MELK, IL7R, DSCC1, KIFC1, GPX2, AURKB, GTSE1, CKS2, SACK1D, IRX2, POU2AF1, TNNT1, TPX2, AURKA, CCND2, NCAPG, CCNB1, GGTLC1, S100P, TXNRD1, CDC6, TOP2A, FOXM1, NLRP1, CENPA, NMB, NEK2, CD79A, GINS2, KIF23, PIMREG, SLC34A2, DLGAP5, CDKN3, SPC25, TENT5C, SCGB3A1, PBK, CDC20, JCHAIN, FOSL1, RAD51AP1, CLDN18, NICOL1, FMO2, DOCK2, FGA, IKZF3, UBE2S, ORC1, GGH, MYBL2, TTK, SFTPA1, HMMR, CDCA3, ABI3BP, SKA3, NDC80, ADH1B, EEF1AKMT4, CKS1B, EXO1, NAPSA, MRPL12, ROS1, CPA3, IRF4, TRIP13, HMGA1, RRM2, TEDC2, CBX2, BUB1B, CENPM, SLC7A11, CHRDL1, CDCA8, LYPD3, HLA-DOA, CACNA2D2
Column: 41598_2025_7982_MOESM3_ESM.xlsx-Table_3-PLK1

Genes (13): ANLN, HMMR, TRIP13, NICOL1, LYPD3, TNNT1, CENPW, NMB, S100P, DLGAP5, CHIT1, FOSL1, IKZF3
Column: 41598_2025_7982_MOESM4_ESM.xlsx-Table_4-PLK1

Paper: PMC12283927
